Paper: PMC12148572
Source: Rummagene, which extracts columns of genes from supplementary tables. Genes are given as human symbols even where the study used another organism, and not in the table's order.

Column: mmc1.docx-2-Genes
Genes (6): ACSL4, CXCL2, GAPDH, GPX4, IL6, SLC7A11
